Gene lists read by software from the paper's tables and supplementary files (Rummagene). Names were converted to human gene symbols, whatever the organism studied; row order is not kept.

Genes (16): RIOK2 ZNF827 RPL35A NANP GYPC NR2C2AP EMC2 CENPK RHBDD3 WRNIP1 GXYLT2 FMC1 HMBOX1 WRAP53 RPS27 RPL14
Column: KEPI_19_2305082.nxml-Table_3-Genomic_Regions

Paper: PMC10802204
